Paper: PMC12269630
Source: Rummagene, which extracts columns of genes from supplementary tables. Genes are given as human symbols even where the study used another organism, and not in the table's order.

Column: mmc8.xlsx-Sheet1-Supplementary_Table_S3_Positive_selection_genes_in_the_Cytoskeleton_in_muscle_cells_signaling_pathway
Genes (67): ACTA1, ACTB, ACTBL2, ACTC1, ACTG1, ACTG2, ACTN2, AGRN, ANKRD1, ATP1A1, ATP1B1, ATP1B3, ATP1B4, CAPZA1, CAPZA2, CAPZB, COL6A1, COL6A2, COL6A3, CSRP1, CSRP2, DAAM2, DCN, DES, DMD, ELN, ENO1, ENO2, FBLN1, FN1, ITGA6, ITGA8, ITGAV, LMNA, LMNB1, LMNB2, LMOD2, MYBPC3, MYBPHL, MYH11, MYH9, MYL1, MYL11, MYL2, MYL3, MYL4, MYL9, MYOM2, PDLIM3, PDLIM4, PDLIM7, SDC3, SDC4, SPTAN1, THBS2, TLN1, TNNC1, TNNC2, TNNI2, TNNT2, TNNT3, TPM1, TPM2, VCAN, VCL, VIM, ZYX
